Paper: PMC7464164 (part 3 of 4)
Source: Rummagene, which extracts columns of genes from supplementary tables. Genes are given as human symbols even where the study used another organism, and not in the table's order.

Column: jcm-09-02530-s001.xlsx-Table_S9-Unnamed_31
Caption: Click here for additional data file
Genes (44): AKT3, ATP1A2, BAD, BRAF, CBY1, CCND1, CDKN1B, CFL2, CREBBP, DUSP4, E2F1, EGR2, ERBB3, FZD7, GADD45A, HRAS, LAMA2, M6PR, MAP2K4, MAPK10, MDM2, MET, NR4A3, PAK5, PDPK1, PIK3CA, PIK3R1, PLCB1, PLK3, PPP1CC, PRKAG2, PTK2, RBPJ, RHEB, S1PR1, SDC2, SMAD4, SOCS3, SOCS6, TFE3, TIAM1, TRAF4, TRAF5, TSG101

Column: jcm-09-02530-s001.xlsx-Table_S9-Unnamed_32
Caption: Click here for additional data file
Genes (44): ADIPOR1, AHNAK, AKAP13, AKT3, AR, ARAP2, ATF4, ATP6V1B2, BAD, BID, CAB39, EP300, FZD5, GAB1, GHRHR, GNAI2, HDAC2, HRAS, IL1R2, JAK1, LIF, LIFR, LSP1, MAPK12, MAPK14, NRG1, PDE3B, PDGFB, PDGFD, PIK3CA, PIK3R1, PPP1R3D, PPP3CA, PPP3R1, PTGER3, PTK2, RBL1, RUNX1, SEMA4B, SIN3A, SLC2A4, SMAD4, TEAD1, TP53INP2

Column: jcm-09-02530-s001.xlsx-Table_S9-Unnamed_33
Caption: Click here for additional data file
Genes (39): ADCY1, ATG7, ATP1A2, BMP2, CDKN1B, COL4A5, CREBBP, DRD1, DUSP7, E2F1, EP300, FGFR2, FZD5, GNAI2, HRAS, IFNA8, KLF3, MAPK10, MAPK12, MAPK14, NTRK2, PCGF5, PDPK1, PIK3CA, PIK3R1, PLEKHM1, PPP1R12A, PPP2R5E, PRKAA1, PTK2, RBL2, RHEB, SMAD4, SOCS3, SOS1, SSH2, STK11, VPS26A, WEE1

Column: jcm-09-02530-s001.xlsx-Table_S9-Unnamed_34
Caption: Click here for additional data file
Genes (38): ADCY1, AKT3, ATF4, ATP6V1B1, BAD, BMP2, CASP8, EDNRB, ERBB3, FADD, FGFR2, FLT1, FZD5, GCK, GNB5, HRAS, IL6, IRAK4, JAG1, LATS2, LIFR, MAP3K14, MAPK10, MAPK12, NOTCH3, NOX4, NRG1, PIK3CA, PIK3R1, PPP2R2C, PPP3R1, RAB5B, RAB5C, RAP1A, RAP1B, RBL2, TAB2, TGFA

Column: jcm-09-02530-s001.xlsx-Table_S9-Unnamed_35
Caption: Click here for additional data file
Genes (36): ABI1, AKT3, ARHGAP35, ATP1B2, BRAF, CHRM2, CREB3L2, CREB5, DAAM1, DAB2, DDX5, EDNRB, ELAVL1, FBN1, FBXW11, FN1, FZD5, GNAI1, GNAI2, HRAS, IFNA8, IL1R2, MAPK12, MAPK14, MET, NTN4, PAK5, PIK3CA, PIK3R1, PPP1CC, PPP5C, SH3GLB1, SIX4, SMAD4, SORT1, WNT3

Column: jcm-09-02530-s001.xlsx-Table_S9-Unnamed_36
Caption: Click here for additional data file
Genes (39): ABCB1, AP2B1, BAD, BRAF, CALM2, CDKN1B, CERS2, CFTR, CREB3L2, CREBBP, DPYSL2, EP300, ERBB2, FZD5, GATA4, JAG1, KAT2B, LAMA1, MAP2K4, MAPK10, MAPK12, MAPK14, NOG, PDGFRA, PIK3CA, PIK3R1, PPP1CC, PTCH1, PTGER4, RHEB, SERPINB13, SMAD4, SOX2, STAT3, TCF7L1, TCF7L2, TGFA, WNT3, ZFP36L1

Column: jcm-09-02530-s001.xlsx-Table_S9-Unnamed_37
Caption: Click here for additional data file
Genes (35): ANK2, ATP6V0A2, CAB39, CALR, CDKN1B, CREBBP, DAB2IP, EGR1, ERBB2, FBXW11, GADD45A, GNAI1, GNAI2, GNG12, HMGCR, HTR2A, MAPK10, MDM2, MET, PAK5, PIK3CA, PIK3R1, PPP2R2B, RAB11FIP1, SMAD4, SMAD9, SNX18, SOCS3, STAT3, TGFB2, THRB, VMP1, WNT2, WNT3, ZIC3

Column: jcm-09-02530-s001.xlsx-Table_S9-Unnamed_38
Caption: Click here for additional data file
Genes (32): ARF6, ATF4, BAD, CASP8, CRKL, DIO2, EIF4EBP1, EPHB4, FGFR2, FST, FZD10, GADD45A, IRAK4, LAMA1, LIN9, MAP3K3, MAPK12, MAPK14, MLF1, MMP2, OSM, P2RX4, PDGFRA, PDPK1, PPP2R2B, PTGER3, RHEB, STK4, ULK2, VDAC2, WNT2, WNT3

Column: jcm-09-02530-s001.xlsx-Table_S9-Unnamed_39
Caption: Click here for additional data file
Genes (32): ACBD3, ARID1B, ATF4, BAD, CACNA1E, CAMKK2, CSNK1A1, DPYSL5, EDNRA, EP300, FN1, GFAP, GNG2, HIF1A, HRAS, ID2, ITCH, LIMK1, MAPK14, NTRK3, PAX6, PIK3CA, PLCB1, PPARA, PPP3R1, PRKAG2, SFRP1, SOS1, TCF7L2, ULK2, WNT3, ZEB1

Column: jcm-09-02530-s001.xlsx-Table_S9-Unnamed_40
Caption: Click here for additional data file
Genes (30): AKT3, CALM2, CREBBP, CTNND2, EIF4EBP1, EP300, ERBB4, FOXO3, FZD10, GCC2, H3-3A, HRAS, INHBB, JAK1, KCNK2, LAMA3, MAPK10, MAPK9, NTRK1, PIK3CA, PPP1R12A, PRKAG2, RAB7A, RABEP1, RGMA, SMAD4, SOCS5, WNT2, WNT3, YWHAG

Column: jcm-09-02530-s001.xlsx-Table_S9-Unnamed_41
Caption: Click here for additional data file
Genes (29): AGER, BCL2L11, CRKL, CSNK1A1, DDIT4, DDX3X, E2F1, EEF2, EP300, GNAI2, H3-3B, HSD3B1, HTR2C, IL13RA1, IRF9, LDLR, MAP2K4, MAPK12, MYD88, NFATC3, PIK3R1, PPP1R12A, PRKAA1, RAP1B, SIRT1, SOX2, TCF7L2, TIAM1, WWTR1

Column: jcm-09-02530-s001.xlsx-Table_S9-Unnamed_42
Caption: Click here for additional data file
Genes (26): ADCY1, ADIPOR1, ATF4, BAD, CREB5, CRTC2, CTSL, FGF9, FOXO3, FZD10, GRIA3, HRAS, MAP2K4, MAPK12, PDGFRA, PIK3R1, PLXNA1, PPP1CC, PTPRC, RAB10, RASSF6, SOS1, STAM2, TAOK1, WNT2, ZFP36L2

Column: jcm-09-02530-s001.xlsx-Table_S9-Unnamed_43
Caption: Click here for additional data file
Genes (28): ADCY1, AKT3, CTF1, CXCR4, EDNRB, ERBB4, FZD10, HRAS, IQSEC2, JMJD1C, LAMA3, LIMK1, MET, NFATC3, PDPK1, PRKAA1, PTGER4, RAB7A, RAP1A, RAP1B, RHEB, ROR1, SIRT1, SLC8A3, TCF7L2, TGFBR2, TTI1, WNT10B

Column: jcm-09-02530-s001.xlsx-Table_S9-Unnamed_44
Caption: Click here for additional data file
Genes (25): ARHGEF11, ARHGEF26, ARID2, ATF4, ATP1B2, ATR, AXIN2, BRAF, CREBBP, CXCR4, GBF1, GNB5, HNF4A, LAMA2, MET, NFATC3, PDPK1, PPP1CC, PTCH1, PTEN, RAB1A, RPS6KA5, SMAD9, SOCS3, WNT10B

Column: jcm-09-02530-s001.xlsx-Table_S9-Unnamed_45
Caption: Click here for additional data file
Genes (27): ATR, AXIN2, CAMKK2, CCNB1, ERBB3, FZD7, GATA4, GNAI1, HSPA8, ID2, IFNLR1, IRF1, LDLRAP1, MAF, MAPK14, NFYB, PIK3CA, PLCB1, PPP1CC, PPP2R2B, PTCH1, PTK2, RALA, SEH1L, TCF7L2, VDAC2, WNT10B

Column: jcm-09-02530-s001.xlsx-Table_S9-Unnamed_46
Caption: Click here for additional data file
Genes (24): ATG4C, ATR, AXIN2, CALM2, COL4A3, CREB5, EDNRA, FZD7, GRIA3, GSDMD, HRAS, IL1R2, IL7R, MAPK10, MDM2, PDPK1, PIK3CA, PIK3R1, PRKG1, PSD, SOS1, UNC5D, VDAC2, WNT10B

Column: jcm-09-02530-s001.xlsx-Table_S9-Unnamed_47
Caption: Click here for additional data file
Genes (24): ATP2B2, ATP6V1E1, AXIN2, CALM2, CASP8, CDH1, FZD7, GNAI1, GNAI2, GNG12, IL3, IRAK4, JAK1, MAPK10, MKNK2, MSX1, PDPK1, PPP1R12A, PTEN, PTK2, RAP1A, SLIT1, SNX12, TCF7L2

Column: jcm-09-02530-s001.xlsx-Table_S9-Unnamed_48
Caption: Click here for additional data file
Genes (26): ARPC5L, BID, CCNB1, CXCR4, CYP21A2, E2F1, ERBB3, EREG, FN1, FZD5, FZD7, GNAI2, HRAS, HTR7, ID2, KIF5A, MAP2K4, MAPK10, MDM2, PDE4D, PIK3CA, PPP2R2B, PRKAA1, PRKAG2, TERT, THPO

Column: jcm-09-02530-s001.xlsx-Table_S9-Unnamed_49
Caption: Click here for additional data file
Genes (21): AKT3, COL4A3, CRKL, DYNC1I1, EDNRA, FZD7, GSTM5, HRAS, MAPK10, MAPK12, MAPK14, MET, NFATC3, OXTR, PDE3A, PPP1CC, PRKAA1, SIN3A, TAOK2, VDAC2, WASHC3

Column: jcm-09-02530-s001.xlsx-Table_S9-Unnamed_50
Caption: Click here for additional data file
Genes (20): ADCY1, BRK1, CALM2, CHRM2, DUSP2, FLI1, GNAI1, HBEGF, HLA-E, HRAS, IL1R2, ILK, KAT6A, LAMTOR3, MAPK10, PTK2, RBL1, SH3GLB1, SLC8A3, TERT

Column: jcm-09-02530-s001.xlsx-Table_S9-Unnamed_51
Caption: Click here for additional data file
Genes (19): ARF6, ATP2B2, COL9A2, EREG, ETV7, HLA-E, HRAS, IL7R, INHBB, JAK1, MAPK14, MDM2, MET, NFATC3, OXTR, RASA1, RBL2, RHEB, SMARCB1

Column: jcm-09-02530-s001.xlsx-Table_S9-Unnamed_52
Caption: Click here for additional data file
Genes (18): ARNT2, CAV2, CFTR, CXCR4, ETS1, GRB10, HLA-E, HOMER2, HSPA1B, MAPK12, MAPK14, ORAI2, PHLPP2, PIK3R1, PPP3R1, RAB5C, SEMA5A, WNT3

Column: jcm-09-02530-s001.xlsx-Table_S9-Unnamed_53
Caption: Click here for additional data file
Genes (17): ACOX3, CASP8, CDK1, FGFR2, GNAI1, HIPK3, HRAS, ITGA3, KDM6A, MAP3K5, MCL1, MYH10, NFATC3, PRKAA1, STIM1, TBP, WNT2

Column: jcm-09-02530-s001.xlsx-Table_S9-Unnamed_54
Caption: Click here for additional data file
Genes (15): CALM2, CAMK1G, CXCR4, ETS1, FZD10, HCAR2, HRAS, ID2, LIN54, MAP3K14, MAPK10, PDGFRA, PLK3, PTK2, TCF7L1

Column: jcm-09-02530-s001.xlsx-Table_S9-Unnamed_55
Caption: Click here for additional data file
Genes (15): AKT3, ATF4, ATP6V1A, COL9A1, CTSL, GATA4, GNG12, HCAR3, IL3, IRAK4, MAPK12, PDGFRA, PDK1, PSD3, TBXA2R

Column: jcm-09-02530-s001.xlsx-Table_S9-Unnamed_56
Caption: Click here for additional data file
Genes (15): AKT3, ATP1B2, BID, CDKN1B, EGR1, HRAS, ITGB5, MAPK14, NFATC3, PTK2, RHOJ, SEMA3E, STK11, TFE3, TFRC

Column: jcm-09-02530-s001.xlsx-Table_S9-Unnamed_57
Caption: Click here for additional data file
Genes (14): ATP6V1B2, CANX, CDK1, CLTC, FGF5, GNAI2, MDM2, NTRK1, PTK2, RAP1A, RILP, ROBO2, TAOK3, THBS3

Column: jcm-09-02530-s001.xlsx-Table_S9-Unnamed_58
Caption: Click here for additional data file
Genes (13): ATP6V0D2, EDN3, FEV, FOXM1, HLA-E, MAP3K12, MAPK10, MAPK12, RAB7A, RAB9B, RBL2, TIMP3, TRPC4

Column: jcm-09-02530-s001.xlsx-Table_S9-Unnamed_59
Caption: Click here for additional data file
Genes (11): ATP2B2, CRTC3, FGF5, HRAS, MAPK12, MDM2, MVB12B, NTNG1, PDGFD, PDPK1, PIK3CA

Column: jcm-09-02530-s001.xlsx-Table_S9-Unnamed_60
Caption: Click here for additional data file
Genes (11): ATF4, BAD, HRAS, ILK, KAT5, MAPK10, MAPK14, PDGFD, PIK3R1, STAM2, TAPBP

Column: jcm-09-02530-s001.xlsx-Table_S9-Unnamed_61
Caption: Click here for additional data file
Genes (10): AHNAK2, ANK1, ATP6V1B1, CALR, CCR1, FLT1, GNAI2, HLA-E, HRAS, MAP3K8

Column: jcm-09-02530-s001.xlsx-Table_S9-Unnamed_62
Caption: Click here for additional data file
Genes (9): CALR, DNM3, EP300, ERBB4, HRAS, MAP3K11, MAPK14, PDE3A, WNT10B

Column: jcm-09-02530-s001.xlsx-Table_S9-Unnamed_63
Caption: Click here for additional data file
Genes (7): BID, CDKN1B, FLT1, FN1, FZD5, MDM2, TERT

Column: jcm-09-02530-s001.xlsx-Table_S9-Unnamed_64
Caption: Click here for additional data file
Genes (6): ARPC5L, CREBBP, DUSP8, FZD7, GNAI2, PIK3CA

Column: jcm-09-02530-s001.xlsx-Table_S9-Unnamed_65
Caption: Click here for additional data file
Genes (6): BAD, CAV2, CHMP5, MAP3K3, MAPK12, RHEB

Column: jcm-09-02530-s001.xlsx-Table_S9-Unnamed_66
Caption: Click here for additional data file
Genes (6): FOXO3, HRAS, MAPK12, PPP2R5E, RAB11A, RAPGEF2

Column: jcm-09-02530-s001.xlsx-Table_S9-Unnamed_67
Caption: Click here for additional data file
Genes (6): ARFGEF1, CRTC2, ERBB4, HRAS, LLGL1, TAPBP

Column: jcm-09-02530-s001.xlsx-Table_S9-Unnamed_68
Caption: Click here for additional data file
Genes (6): BRAF, CALR, ITGB5, PPP2R2C, RAB5C, RHEB

Column: jcm-09-02530-s001.xlsx-Table_S10-Unnamed_4
Caption: Click here for additional data file
Genes (15): AFG3L2, ASPNAT, GNB5, GRIA1, HUS1, IRS1, KCNN3, MAPK14, MEF2C, MTMR1, PDE7B, PPP1CC, RAP1B, SETD7, VEGFC

Column: jcm-09-02530-s001.xlsx-Table_S10-Unnamed_5
Caption: Click here for additional data file
Genes (21): ALDH4A1, CALM1, CRKL, FOXO3, GAD2, GRIK3, H3-3B, IFNG, IRS1, ISL1, JAG1, KCNMB2, MAPK14, PDE3A, RAP1B, RELN, SGMS1, SP1, TGFBR1, VEGFC, ZFP36L1

Column: jcm-09-02530-s001.xlsx-Table_S10-Unnamed_6
Caption: Click here for additional data file
Genes (18): ADCY5, BMI1, CASP8, CDKN2A, GAD1, GAD2, GNB5, H3-5, MAPK14, MS4A2, MTMR6, NRBF2, PLK2, PPP1CC, PRKAB2, RPS6KA5, TGFB2, TGFBR1

Column: jcm-09-02530-s001.xlsx-Table_S10-Unnamed_7
Caption: Click here for additional data file
Genes (21): ACVR2A, ATXN10, COL3A1, CREB1, DLGAP1, F3, GNB5, IFNG, IRS1, MAPK14, MAPK7, NRAS, PDE8B, PTEN, PTPN11, RAP1B, RIMKLA, RPS6KA5, SGMS2, SLC38A1, SS18

Column: jcm-09-02530-s001.xlsx-Table_S10-Unnamed_8
Caption: Click here for additional data file
Genes (18): ADCY5, APLNR, CASP8, COL3A1, CREB1, CRKL, GAD1, GNB5, IL17D, KLF4, MAPKAPK3, NGFR, NRAS, PIK3R1, SLC1A2, SLC2A1, SP1, TGFBR1

Column: jcm-09-02530-s001.xlsx-Table_S10-Unnamed_9
Caption: Click here for additional data file
Genes (22): ADCY2, BMI1, BPNT2, CASP8, CDKN2A, CREB1, CRKL, CXCL3, GNAQ, GRIA1, GRK6, NRAS, PIK3R1, PRKAB2, PRKCE, PTPRF, RIMKLB, RPS6KA5, SLC1A3, SLC2A1, SMAD5, TGFB2

Column: jcm-09-02530-s001.xlsx-Table_S10-Unnamed_10
Caption: Click here for additional data file
Genes (24): ADCY5, ALDH5A1, BCL2L11, CALM1, CREB1, E2F2, FGFR2, GNAQ, GRK5, IL6, MAPK7, NGFR, NRAS, PIK3R1, PLCB1, PRKAA2, PRKACA, PRKCE, PUM2, SLC38A1, SP1, TFE3, TGFB2, TRAF4

Column: jcm-09-02530-s001.xlsx-Table_S10-Unnamed_11
Caption: Click here for additional data file
Genes (21): ADCY2, ADCY5, ATXN2, BCL3, CALM1, CREB1, CXCL1, FOXO3, GABRG1, HOXA9, INHBB, MTMR4, NRAS, PIK3R1, PPAT, PRKAA2, PRKCE, PTEN, SLC25A5, SLC2A1, TGFBR1

Column: jcm-09-02530-s001.xlsx-Table_S10-Unnamed_12
Caption: Click here for additional data file
Genes (22): ADCY5, ADSS2, CXCL1, EGR1, GNAQ, GNG2, IL6, NRAS, NTRK2, OGT, PAK5, PIK3R1, PIKFYVE, PLCB1, PRKAB2, PRKACA, PTPN5, RHEB, RIMS2, SOX2, ZEB1, ZFP36L2

Column: jcm-09-02530-s001.xlsx-Table_S10-Unnamed_13
Caption: Click here for additional data file
Genes (21): ADCY2, ADCY5, ATXN3, CHUK, CXCL6, E2F2, ELK4, GABRG1, GLS, GNB4, GRB2, IL6, NRAS, PIP4P2, PLCB1, PRKACA, PTPN11, SIRT1, SKIL, STK3, TFAM

Column: jcm-09-02530-s001.xlsx-Table_S10-Unnamed_14
Caption: Click here for additional data file
Genes (19): ADCY2, CALM1, CHUK, CREB1, CRKL, CUL2, FOXO3, GLP1R, GNG2, GRB2, IL6, NSF, PAX6, PBX1, PIK3CB, PIK3R1, PRKACA, PRKCE, PTEN

Column: jcm-09-02530-s001.xlsx-Table_S10-Unnamed_15
Caption: Click here for additional data file
Genes (22): ABCC1, ADCY2, ATG5, CALM1, CXCL10, CXCL6, DGKD, EGLN1, EGR1, GLS, GNAI1, GNAQ, GNB4, NRAS, PIK3R1, PLCB1, PPP3R1, PTEN, SIRT1, STX1A, TGFB2, TSPAN7

Column: jcm-09-02530-s001.xlsx-Table_S10-Unnamed_16
Caption: Click here for additional data file
Genes (21): AFF1, CACNA1B, CHUK, EIF4EBP2, ETS1, GNAQ, IL6, LIFR, MAP3K20, NRAS, PI4K2B, PIK3CB, PIK3R1, PLCB4, PRKAA2, PRKACA, PUM1, ROCK2, SLC6A1, TNF, TRAF3

Column: jcm-09-02530-s001.xlsx-Table_S10-Unnamed_17
Caption: Click here for additional data file
Genes (20): ATG12, ATG5, CACNA1B, CDH1, CXCL10, FGFR2, GNAI1, GNG2, IL6, MAGED1, MTMR14, NOS2, NR4A3, PCLO, PIK3CB, PIK3R1, PPARGC1B, RPS6KB1, TNF, ZFHX3

Column: jcm-09-02530-s001.xlsx-Table_S10-Unnamed_18
Caption: Click here for additional data file
Genes (17): ADCYAP1, BAX, CCNA2, FRS2, GNAI1, GNB4, JUN, MAP3K5, MAPK7, MAPK9, MTMR8, PDE8A, PIK3CB, PIK3R1, PLCB1, PRKAA2, TFE3

Column: jcm-09-02530-s001.xlsx-Table_S10-Unnamed_19
Caption: Click here for additional data file
Genes (19): DUSP4, FZD4, GLS, GPHN, GRB2, IL6, JUN, MAPK9, PAK3, PDE4D, PIK3CB, PLCB1, PLCB4, PRKCA, PTEN, RHEB, RPS6KB1, TNF, TRAF3

Column: jcm-09-02530-s001.xlsx-Table_S10-Unnamed_20
Caption: Click here for additional data file
Genes (20): ADCY2, BAX, CCL2, CCNA2, GNAI1, GRB2, HIPK1, IPMK, KLF2, LAMTOR3, MAP3K5, MAPK9, PIK3CB, PLCB4, PPP2R5E, PRKCA, RB1CC1, RIF1, SLC38A2, SNAP25

Column: jcm-09-02530-s001.xlsx-Table_S10-Unnamed_21
Caption: Click here for additional data file
Genes (18): ADCY2, BMPR2, CCL2, FGF9, KLF2, MAP3K5, MAPK9, MLF1, MMP13, NOS2, PDE3B, PIK3R1, PLCB4, PRKCA, PTPA, RB1CC1, SIRT1, TNF

Column: jcm-09-02530-s001.xlsx-Table_S10-Unnamed_22
Caption: Click here for additional data file
Genes (14): CCL2, CERS6, ELK4, ETV5, HIPK3, IL17RB, MAPK9, PPP3R1, PRKACA, PRKCA, REST, RPS6KB1, SGK3, SLC38A2

Column: jcm-09-02530-s001.xlsx-Table_S10-Unnamed_23
Caption: Click here for additional data file
Genes (11): BAX, CHUK, GRB2, GRIA2, IGF2, JUN, MYCN, NRF1, PRKACA, PRKCA, RHEB

Column: jcm-09-02530-s001.xlsx-Table_S10-Unnamed_24
Caption: Click here for additional data file
Genes (11): BAX, CCL2, CDK1, CHUK, FBXO25, GNG2, GRIA2, PLCB4, SIX4, SRF, ZIC3

Column: jcm-09-02530-s001.xlsx-Table_S10-Unnamed_25
Caption: Click here for additional data file
Genes (9): GNB4, GNG2, NTRK2, PCGF3, PIK3CB, PPP3R1, PRDM4, PRKCA, RUNX1T1

Column: jcm-09-02530-s001.xlsx-Table_S10-Unnamed_26
Caption: Click here for additional data file
Genes (8): CCN2, CCNE2, DUSP5, GNB4, MMP13, TLX3, TNFSF10, WNT3

Column: jcm-09-02530-s001.xlsx-Table_S10-Unnamed_27
Caption: Click here for additional data file
Genes (7): FUS, GNAI1, ITGAV, MAPK9, NRAS, PIK3CB, SIRT1

Column: jcm-09-02530-s001.xlsx-Table_S10-Unnamed_28
Caption: Click here for additional data file
Genes (7): DUSP16, ETS1, FGFR1, KMT2A, NOS2, PIK3CB, USP7

Column: jcm-09-02530-s001.xlsx-Table_S10-Unnamed_29
Caption: Click here for additional data file
Genes (6): CCNT1, PIK3CB, PLCB4, ROCK2, TEK, WNT5A

Column: jcm-09-02530-s001.xlsx-Table_S11-Unnamed_4
Caption: Click here for additional data file
Genes (13): ACVR1, CD247, CSNK2A1, GNAQ, HDAC2, MTMR14, PLCG2, PORCN, PPP5C, PRKAA2, RPRM, TGFB2, UBE2D2

Column: jcm-09-02530-s001.xlsx-Table_S11-Unnamed_5
Caption: Click here for additional data file
Genes (15): APAF1, BEAN1, CAMK2G, CUL3, DLX5, EIF2S1, ERBB2, IL12B, KMT2A, LRP6, PARD6B, PLCG2, PRKAA2, PRKACB, TBC1D15

Column: jcm-09-02530-s001.xlsx-Table_S11-Unnamed_6
Caption: Click here for additional data file
Genes (18): CREB3L2, CSNK2A1, DDIT3, ERBB2, FGFR2, GSK3B, JAG2, MEF2C, MITF, MTMR4, PRKACG, PUM1, RHOBTB1, SEMA7A, SHARPIN, SIAH1, TGFB2, YES1

Column: jcm-09-02530-s001.xlsx-Table_S11-Unnamed_7
Caption: Click here for additional data file
Genes (18): ATP2B1, CACNA1C, DDIT3, ELOB, FOXO1, FZD3, HSP90AB1, IL12B, MYL12B, NECTIN1, NFKBIA, PRKAA2, PUM2, RRAS2, RSPO4, SKIL, TRPC5, ZMAT3

Column: jcm-09-02530-s001.xlsx-Table_S11-Unnamed_8
Caption: Click here for additional data file
Genes (19): AIFM2, ATG2B, BMPR1B, CACNA1C, CDC23, CRK, FNIP1, FOXO1, GABARAPL1, GSK3B, ID2, LEF1, LRP6, LRRC4, MEF2C, PLCB4, PRKACB, RBPJ, TGFB2

Column: jcm-09-02530-s001.xlsx-Table_S11-Unnamed_9
Caption: Click here for additional data file
Genes (16): ACTG1, BMPR1B, CLTB, FZD3, GSK3B, ID2, IGF1R, IL13, MYL12B, PPP3CA, PRKACB, SFRP2, TAOK1, TP53, UBE2C, WIPI1

Column: jcm-09-02530-s001.xlsx-Table_S11-Unnamed_10
Caption: Click here for additional data file
Genes (21): ACTG1, ACVR2A, DNM3, DVL2, FGFR2, GSK3B, HOXA9, ID2, JAK2, LEF1, NFKBIA, PARD6B, PPM1D, PPP3CA, RBPJ, RHOT1, RPS6KA3, RRAS2, SLC18A2, SORBS1, UBE2W

Column: jcm-09-02530-s001.xlsx-Table_S11-Unnamed_11
Caption: Click here for additional data file
Genes (19): ACTG1, ATP1B3, CALM2, CD82, FZD3, GRIN2A, GSK3B, IGF1R, ITGAV, KLF3, MEF2C, PPP3CA, RORA, SIAH1, SLC18A2, SP1, WIPI1, WNT5A, ZFHX3

Column: jcm-09-02530-s001.xlsx-Table_S11-Unnamed_12
Caption: Click here for additional data file
Genes (21): ACTG1, BDNF, BMAL1, BMPR1B, CACNB2, FOXO3, FZD3, GABARAPL1, GNAS, JAG1, LAMTOR5, LEF1, MET, MITF, OPA1, PRKACG, RRAS2, SFN, TP53, UBR5, WWC1

Column: jcm-09-02530-s001.xlsx-Table_S11-Unnamed_13
Caption: Click here for additional data file
Genes (20): ACVR2A, ANAPC10, ATG14, BMPR1B, CALM2, CCNA2, CCNE2, CDC42, CRK, DLL1, E2F1, FGF1, FYN, GRIN2A, IGF1R, PRKCB, RRAGD, RRAS2, SELE, SIAH1

Column: jcm-09-02530-s001.xlsx-Table_S11-Unnamed_14
Caption: Click here for additional data file
Genes (19): ATF2, ATP2B3, BCL2L1, CALM2, CCNT2, CUL4B, DLL4, DVL2, FOXO3, GABARAPL1, GRIN2A, IGF1R, KLF4, NLK, NTN4, PRKACB, PRKACG, RPS6KA3, WNT5A

Column: jcm-09-02530-s001.xlsx-Table_S11-Unnamed_15
Caption: Click here for additional data file
Genes (19): ACP1, ATP1B2, CALM2, CRK, GATA3, GRIA1, IGF1R, ITCH, KAT6A, PIAS4, PTCH1, RAP1B, RPS6KB1, RRAGD, SEMA6D, SESN3, SP1, SQSTM1, WNT5A

Column: jcm-09-02530-s001.xlsx-Table_S11-Unnamed_16
Caption: Click here for additional data file
Genes (20): ATG14, CXCR4, DNM1, FGF1, GRIA3, ID1, JAK2, MET, PBX1, PLCB4, PPP2R5E, PRKACB, RAB7A, RCHY1, RHOA, RRAGB, TBX21, TP53, UBE4A, WASF3

Column: jcm-09-02530-s001.xlsx-Table_S11-Unnamed_17
Caption: Click here for additional data file
Genes (21): AP2M1, CD40, CTNNA2, CTNNB1, GRIA1, IGF1R, KIF5C, MAOB, MAP3K20, MRAS, NFATC1, PIAS4, PRKACB, RICTOR, RPS6KB1, RRAGB, SESN2, SOS2, SOX2, SSH2, TP53

Column: jcm-09-02530-s001.xlsx-Table_S11-Unnamed_18
Caption: Click here for additional data file
Genes (20): ATF2, ATF4, ATG14, BIRC6, BMPR2, CD3E, COP1, CTNNA2, DVL2, FZD5, GNAS, MET, NLK, NRBF2, PRKACG, PTPRB, RAP1A, SEMA3C, SLC8A3, TP53

Column: jcm-09-02530-s001.xlsx-Table_S11-Unnamed_19
Caption: Click here for additional data file
Genes (21): ATXN1, BNIP3L, CDC42, CLIP1, CUL5, DCC, FASLG, FGF7, FZD5, LAMP2, MEF2A, PLCB4, PPP3CA, PRKCB, RAB11A, RPS6KB1, RRAGB, RUNX3, STEAP3, TP53, WNT5A

Column: jcm-09-02530-s001.xlsx-Table_S11-Unnamed_20
Caption: Click here for additional data file
Genes (21): ATG5, C9orf72, CALM3, CD4, CTNNB1, CUL1, GRIA1, GSTM3, ID1, ITPR1, KLK2, LGR4, MAPKAPK2, MDM4, PRKACB, PRKACG, RHOA, SNAI1, SP1, TLN2, WNT5A

Column: jcm-09-02530-s001.xlsx-Table_S11-Unnamed_21
Caption: Click here for additional data file
Genes (19): ANAPC11, CXXC4, DOCK1, GRB2, GRIA3, GSTM5, KDM6A, MAPK10, NRBF2, PDGFD, PPP1R12A, PPP2R2D, PTCH1, RHOA, SERPINB5, SLC18A1, SOS2, SOX2, STAT5A

Column: jcm-09-02530-s001.xlsx-Table_S11-Unnamed_22
Caption: Click here for additional data file
Genes (18): ATF4, ATP6V1G3, BMPR2, BTRC, CCND2, CTNNB1, ERBB4, ITPR1, MAPK8, MET, MYCN, MYOD1, NOTCH3, PRKACG, RAC1, SEPTIN9, TCF3, TP53

Column: jcm-09-02530-s001.xlsx-Table_S11-Unnamed_23
Caption: Click here for additional data file
Genes (19): CACNA1B, CALM3, CD44, FYN, FZD5, GRIN2D, IGF1, INSR, JUP, MAML2, MAPK9, NLK, PRKCB, PTPN1, SMAD2, STUB1, TSC1, YWHAE, ZNRF3

Column: jcm-09-02530-s001.xlsx-Table_S11-Unnamed_24
Caption: Click here for additional data file
Genes (17): ATP2A2, BCL11B, CACNA1D, CALM3, CDC42, CDK1, CTNNB1, FZD5, GRIA3, HSP90AA1, PIK3R4, PPP3CA, PTPRJ, SMAD4, UBE2H, WNT2, ZAP70

Column: jcm-09-02530-s001.xlsx-Table_S11-Unnamed_25
Caption: Click here for additional data file
Genes (19): AJUBA, BCL2L1, CUL1, ELOC, FOXO3, FZD5, LAMTOR3, MAOB, MAPK10, PCGF3, PDGFC, PDPK1, PIK3R4, PLXNA4, PPP1R1B, PTEN, SMAD4, TCF3, TXN2

Column: jcm-09-02530-s001.xlsx-Table_S11-Unnamed_26
Caption: Click here for additional data file
Genes (18): ATP6V1C1, BMPR2, CAMK2D, EPHA3, FRMD6, GNAS, GRM1, INSR, MAPK8, NGFR, PDPK1, RHOA, RPS6KA3, RXRG, SEPTIN11, SMO, SQSTM1, UBE2D3

Column: jcm-09-02530-s001.xlsx-Table_S11-Unnamed_27
Caption: Click here for additional data file
Genes (17): ARHGDIB, ATG12, BTRC, CUL1, EFNB1, H3-3B, KCNC3, MECOM, NECTIN4, NFKBIE, PLCB4, PRKCB, RAC2, RCHY1, RHOA, SMAD2, TSC1

Column: jcm-09-02530-s001.xlsx-Table_S11-Unnamed_28
Caption: Click here for additional data file
Genes (17): ATF4, ATXN2, CALM3, CDH1, CTNNB1, EFNA5, EFNB2, GRB2, INHBB, MAPK9, NKD1, PAX3, RHOA, SDC2, SQSTM1, TWIST1, UBE2E1

Column: jcm-09-02530-s001.xlsx-Table_S11-Unnamed_29
Caption: Click here for additional data file
Genes (17): COP1, CTNNB1, EFNA5, GSK3A, H3-5, HLA-DQB1, MAPK10, NTRK2, PCGF5, PLCB4, PRKACG, PRKCB, RAB7A, RUVBL1, SSX2IP, SUMO2, WNT2

Column: jcm-09-02530-s001.xlsx-Table_S11-Unnamed_30
Caption: Click here for additional data file
Genes (16): AKT3, BDNF, CSNK1D, GRIA3, H3-3B, ITGB3, MAPK10, MRAS, NRP1, PDPK1, RAC1, SLC18A1, SMAD4, SMURF1, SOS2, SOX17

Column: jcm-09-02530-s001.xlsx-Table_S11-Unnamed_31
Caption: Click here for additional data file
Genes (16): AKT3, CDC42, CDH1, DAAM1, ERBB4, GNAO1, GRIN2D, ITPR1, MAX, PML, RAB1A, RAC2, REST, SESN2, SMAD2, TXN

Column: jcm-09-02530-s001.xlsx-Table_S11-Unnamed_32
Caption: Click here for additional data file
Genes (15): BMP2, CAMKK2, CDC42, EPHA4, FEV, GNG7, IL6ST, ITPR1, MAPK8, MGST1, SEPTIN8, SLC7A5, SMAD4, TCF7L1, UBE2I

Column: jcm-09-02530-s001.xlsx-Table_S11-Unnamed_33
Caption: Click here for additional data file
Genes (15): ATG5, BCL6, BTRC, FASLG, FLT3LG, GSTM1, H3-5, KIF5A, NFKBIE, NPRL2, SMO, UBE2L3, WIPI2, WNT2, YWHAE

Column: jcm-09-02530-s001.xlsx-Table_S11-Unnamed_34
Caption: Click here for additional data file
Genes (13): AFP, ATF4, BCL2L1, BTRC, CUL2, GRB2, LAMTOR1, MAPK10, MAPK9, NKD1, RAP1B, RHOA, WNT2

Column: jcm-09-02530-s001.xlsx-Table_S11-Unnamed_35
Caption: Click here for additional data file
Genes (13): AKT3, ARPC5L, ATF2, BMPR2, CAMK2D, ELK4, GNG2, GRB2, MGRN1, SMAD9, TTI1, WNT2, YWHAB

Column: jcm-09-02530-s001.xlsx-Table_S11-Unnamed_36
Caption: Click here for additional data file
Genes (13): CCNT1, DLG3, IRAK4, MAPK10, MAPK8, PRKCB, RAC1, SDC4, SEMA3G, SOS2, UBE2E3, WNT3, ZIC3

Column: jcm-09-02530-s001.xlsx-Table_S11-Unnamed_37
Caption: Click here for additional data file
Genes (12): AKT3, DUSP10, MAPK8, PIK3R4, PML, RAC1, SEH1L, SMAD5, SRGAP3, UBE2J1, WIPI2, WWTR1

Column: jcm-09-02530-s001.xlsx-Table_S11-Unnamed_38
Caption: Click here for additional data file
Genes (13): ABLIM2, BCL2L1, CACNA1D, LGR5, MAPK9, NGFR, NQO1, PRR5, RAP1A, STAT3, TCF7L1, TLR4, UBE2K

Column: jcm-09-02530-s001.xlsx-Table_S11-Unnamed_39
Caption: Click here for additional data file
Genes (13): AKT3, EPHA7, INSR, KLHL13, LIF, MAPK9, NFATC1, PDPK1, PPP2R5B, PTEN, SUPT3H, TLR4, WNT3
